Gene lists read by software from the paper's tables and supplementary files (Rummagene). Names were converted to human gene symbols, whatever the organism studied; row order is not kept.

Genes (9): TNNC2, TNNT3, MYL1, TNNC1, KLF12, MYH7, MYL3, GAK, GAPDH
Column: peerj-14-20638-s004.docx-0-Gene

Paper: PMC12826036
